Source: Rummagene, which extracts columns of genes from supplementary tables. Genes are given as human symbols even where the study used another organism, and not in the table's order.

Genes (10): CD4, RAG1, B2M, TAP1, RAG2, AICDA, TAP2, CIITA, CD74, AIRE
Column: 12915_2019_Article_731.nxml--Gene
Caption: We find that the round goby genome features a classical adaptive immunity setup (Table **3**)  Adaptive immunityCIITAAICDAAIREB2MB2M_pseudoCD4CD74CD8aCD8bRAG1RAG2TAP1TAP2TAP2TTapasin

Paper: PMC6988351
